Source: Rummagene, which extracts columns of genes from supplementary tables. Genes are given as human symbols even where the study used another organism, and not in the table's order.

Genes (18): AFF3 CCL21 CCR6 CD28 CD40 CTLA4 FCGR2A HLA-DRB1 IL2RB IRF5 PTPRC RBPJ REL SPRED2 STAT4 TNFAIP3 TRAF6 UBASH3A
Column: fimmu-16-1601767.nxml-Table_2-Gene

Genes (10): CTLA4 IL10 IL18 IL1A IL6 LTA MMP1 MMP3 TNF UCK2
Column: fimmu-16-1601767.nxml-Table_3-Genes

Genes (17): ADGRD1 AHSP ARSB BARX2 CCS DDO DUSP22 FBRSL1 GALNT9 H4C4 LSM5 MGMT MSH5 PCDH12 PDHB PLEKHA4 ZFP57
Column: fimmu-16-1601767.nxml-Table_5-Cell_types

Genes (27): AFF3 ANKRD55 ARID5B CCL21 CCR6 CD28 CD40 CDK6 CTLA4 FCGR2A FCGR3A HLA-DRB1 IKZF3 IL2RB IRF5 IRF8 KIF5A MACIR PTPN22 PTPRC RBPJ REL SPRED2 STAT4 TNFAIP3 TRAF6 UBASH3A
Column: Table1.xlsx-Sheet1-Unnamed_2

Genes (6): CCR5 CCR6 IL10 IL15 PARP1 TNFRSF1A
Column: Table1.xlsx-Sheet2-Unnamed_5

Paper: PMC12446251
